Gene lists read by software from the paper's tables and supplementary files (Rummagene). Names were converted to human gene symbols, whatever the organism studied; row order is not kept.

Genes (604): AAK1, ABCA1, ABL2, ABRAXAS1, ABTB2, ACBD7, ACSL1, ACSS3, ACTR3B, ADAMTS1, ADAMTS20, ADAMTS7, ADAMTS8, ADCY2, ADCY7, ADGRD1, ADRA2A, AFF2, AGBL4, AGRN, AGTR1, AGXT2, AIG1, AKAP6, AKAP7, ALDOB, ALG6, AMH, AMY1A, AMY2A, ANGPT2, ANGPTL1, ANO3, ARB2A, ARSA, ASH2L, ASPNAT, ASTN2, ASXL2, ATG9A, ATM, ATOX1, ATP1A2, ATP6V0D2, ATP6V1G3, ATP9A, ATRX, ATXN1L, B3GAT1, B4GALT5, BAHD1, BCAS1, BCCIP, BCL6, BHMT, BMP5, BMP7, BPGM, C7, CAB39L, CACNA1B, CACNA1D, CACNA1H, CACNA1I, CALB1, CARD11, CAVIN1, CBFA2T2, CBL, CBLN1, CBS, CBX7, CCBE1, CCDC3, CCND3, CD44, CD59, CDH10, CDH13, CDH18, CDH23, CDH6, CDK14, CDK2AP1, CEBPA, CEBPB, CECR2, CELF2, CENPE, CENPF, CH25H, CHN1, CHRNA9, CLC, CLIC2, CLIP2, CLSTN3, CLVS1, CNTFR, CNTN1, CNTN5, COCH, COL18A1, COL22A1, COMMD10, COPS2, COX6A1, COX6C, CP, CPLX2, CPNE8, CRABP1, CRTAP, CSPG5, CST3, CTBS, CTSD, CXXC5, CYB5R2, CYGB, CYP11A1, CYP17A1, CYP19A1, CYP3A4, DACH2, DAD1, DCLK1, DDX1, DDX4, DEGS1, DENND2D, DEPTOR, DGKG, DGKQ, DGKZ, DHCR24, DHCR7, DHX29, DKK3, DMGDH, DMRTB1, DNAAF4, DNAH5, DNAJC12, DPP7, DRD2, DSCAML1, DSG4, DUSP4, E2F3, ECM1, EEF1A2, EEIG1, ELAVL4, ELOVL5, ELOVL6, EMP2, ENPP6, EPAS1, EPB41L4B, EPHA10, EPHX4, EPN3, EPPK1, EPSTI1, ESF1, ESRP2, ESRRB, ETS1, EXOSC3, F2, F2RL1, FABP4, FADS2, FAT2, FAT4, FBN1, FBN3, FBXL15, FBXO32, FBXW5, FGF12, FGF7, FGL1, FKBP7, FLNA, FLNB, FN1, FNDC1, FNIP1, FOLH1, FOXJ1, FOXM1, FOXO3, FRZB, FUNDC1, FUNDC2, FZD4, GABRA1, GABRE, GALNT18, GAS2L3, GATA5, GDPD5, GFI1, GGA3, GHR, GJA4, GJB2, GJD2, GLDN, GNE, GNG11, GOPC, GPNMB, GPR12, GPR37, GPX8, GRIN2C, GRK3, GRK5, GSTA3, GSTO1, GTPBP6, GUCY2C, HABP4, HDAC4, HEBP1, HEXB, HHIP, HHIPL2, HKDC1, HMGN5, HOXB4, HOXB6, HPS6, HSD17B1, HSD3B2, HSDL2, HSP90AA1, IARS1, ID2, IFIT5, IGFBP7, IKZF1, IKZF2, IL1RAP, IL2RG, INHA, INHBB, INSR, INSYN2B, IRAG2, IRS1, IRS2, ISCA1, ITGB2, ITGB3, ITGB4, ITGB8, ITM2C, ITPKB, JCHAIN, JMJD6, KCND2, KCNJ16, KCNK5, KCNS2, KCNS3, KDM2A, KERA, KIF2C, KIFBP, KIT, KLF2, KLF5, KLF6, KLHL24, KRT19, LAMA2, LAMB1, LCAT, LECT2, LFNG, LGALSL, LHCGR, LHFPL5, LHX8, LIMS1, LONRF3, LOXL3, LPL, LPP, LRP1, LRP2BP, LRRC17, LRRN1, LRRTM3, LSP1, LUM, LYST, MACROH2A2, MAF1, MAFB, MAFF, MAP2K3, MAPT, MAT1A, MATN2, MC2R, MCF2, MCF2L, MCFD2, MED6, MERTK, MICA, MICAL2, MLXIP, MMD, MMP10, MMP13, MMP7, MMS22L, MOGAT1, MPC1, MPC2, MPEG1, MPPE1, MRAP, MRPS27, MRTFA, MSC, MSMO1, MSX1, MSX2, MTAP, MTHFD2, MTMR8, MTREX, MTUS2, MYH11, MYH15, MYO1F, MYO1H, MYO3B, MYOT, MYOZ2, NANOG, NAV3, NCKAP1L, NDRG1, NDST4, NEFH, NEFM, NELL2, NFKB1, NFKBIZ, NIPSNAP2, NKX6-2, NLGN1, NMRK2, NMS, NOCT, NPAS2, NPNT, NPTX1, NPY1R, NR4A3, NR5A2, NRCAM, NRXN3, NSA2, NT5C3A, NUDT14, NWD2, OGN, OPRM1, OSTC, OTX2, P3H2, PACSIN3, PAICS, PAPPA, PARK7, PCDH19, PCK1, PDE4D, PDGFB, PDGFRB, PDLIM3, PDLIM4, PDLIM5, PDP1, PGR, PGRMC1, PHF19, PHGDH, PI15, PIEZO1, PIF1, PIK3R5, PKD2L1, PLK1, PLP1, PLTP, PLXNB1, PLXND1, PNPLA2, PNPLA3, PODXL, POFUT3, PON2, POPDC1, POU2F3, PPAT, PPIC, PPL, PRKCB, PRKX, PRLR, PRSS12, PSKH1, PTGDS, PTGFRN, PTGR1, PTPN5, PTPRO, PTPRU, RAB11FIP5, RABGAP1, RARS2, RASD1, RASL10B, RBM11, RBP7, RBPMS, RFXAP, RGS7BP, RHBDD1, RIPOR2, RMI1, RNF208, RNF216, RNF7, RP1L1, RPL11, RPL18A, RPL22L1, RPL27, RPL27A, RPL30, RPL31, RPL32, RPL35A, RPL36, RPL36A, RPL37, RPL37A, RPL5, RPL9, RPN1, RPS13, RPS14, RPS15, RPS17, RPS2, RPS23, RPS28, RPS29, RPS3A, RPS6, RPS8, RRAGC, RRM2B, RTBDN, RTN4, RUNX1, RYBP, SAMD13, SBF1, SCEL, SCG2, SCGN, SDC3, SDK1, SELENOM, SEMA3D, SEMA4D, SERPINF1, SERTAD2, SFRP4, SGMS2, SGPP2, SH3GL2, SKI, SLC15A5, SLC16A1, SLC19A2, SLC1A1, SLC25A29, SLC25A43, SLC2A1, SLC34A2, SLC35C1, SLC38A1, SLC4A11, SLC6A17, SLC6A2, SLC7A3, SLC9A7, SLC9A9, SMAD3, SMARCC1, SMC1B, SMC4, SMS, SMU1, SORCS2, SOX9, SPARC, SPON1, SPP1, SPTSSA, SQLE, SRF, STAB1, STAC, STAR, STAT5B, STC2, STK10, STK11IP, STK35, STMN2, STX6, SUFU, SUV39H2, SVEP1, SYNPR, SYT16, SYTL3, TADA2B, TAGLN3, TBPL2, TFAP2B, TFPI2, TGFBR2, THAP5, THBS1, THBS2, TIMP4, TIPE1, TMEFF2, TMEM117, TMEM121, TMEM132D, TMEM175, TMEM62, TMLHE, TNC, TNFRSF11B, TNS1, TNXB, TOM1L2, TOP2A, TOPAZ1, TP53INP1, TP63, TPH1, TRIM71, TRPA1, TRPC4AP, TRPC5, TTC39C, TTLL11, TTLL5, TUBAL3, TULP4, TWIST2, TXNL4A, TYMS, UBAC1, UBIAD1, UBTD2, UNC5B, UNCX, USF3, USP36, USPL1, VEGFD, VIPR2, VIT, VPS53, VSTM4, WDFY4, WEE1, WIF1, WNT8A, ZAR1, ZBTB16, ZNF367, ZP2, ZP3, ZP4
Column: pone.0113211.s002.xls-ceased_period-VS-laying_period-Unnamed_10
Caption: significantly differentially expressed genes composed of 344 up-regulated and 344 down-regulated genes were identified (**Table S2**)  Differentially expressed genes between the ceased period and laying period ovaries. (XLS)  Click here for additional data file

Genes (14): ACTB, CYP11A1, CYP19A1, ESRRB, GHR, HSD17B1, HSD3B2, INSR, LHCGR, NPY1R, PGR, SCG2, STAR, VIPR2
Column: pone.0113211.s001.doc-0-Gene_Symbol
Caption: designed using Primer 3.0 (http://frodo.wi.mit.edu/primer3), and those used for qRT-PCR analysis are listed in **Table S1**  Primers used for the quantitative real-time PCR analysis. (DOC)  Click here for additional data file

Paper: PMC4242529
